Paper: PMC3525900
Source: Rummagene, which extracts columns of genes from supplementary tables. Genes are given as human symbols even where the study used another organism, and not in the table's order.

Column: fimmu-03-00371.nxml--Site
Caption: Table **1**  Histone modifications and their association with gene expressionaS1K5K119K12K15K20K120R2K4K9S10K14R17K18K23K27K36K79R3K8K16
Genes (14): PSMD1, KRT79, KRT5, KRT27, KRT9, KRT23, CD1D, KRT15, KRT36, KRT18, KRT20, KRT14, KRT4, KRT16
